Gene lists read by software from the paper's tables and supplementary files (Rummagene). Names were converted to human gene symbols, whatever the organism studied; row order is not kept.

Genes (6): RSAD2, SIGLEC1, IFI27, ISG15, IFIT1, IFI44L
Column: 41467_2026_76769_MOESM4_ESM.xlsx-Figure_S10_D-Unnamed_1

Paper: PMC13582825
